Gene lists read by software from the paper's tables and supplementary files (Rummagene). Names were converted to human gene symbols, whatever the organism studied; row order is not kept.

Genes (1011): UBE3A TMEM126A YWHAB HECTD3 HSDL2 RILPL1 SLC25A5 USP7 PLCL1 CLPB ACSL1 TIMM13 DKC1 MYO18A RARS1 MT-CO2 AHSA1 RO60 PGRMC2 DDRGK1 TCP1 CLIP1 AASS AIMP1 SAFB ATP5PB TBCB RAB5IF HDHD5 RPN1 MYO18B NDUFAF6 SLC25A10 MECR SYNM DYNLL1 PRKCSH SDHC BRD3 SELENOO TST MAPDA BCAP31 CISD1 RABEP1 C1RL GNAO1 ILKAP NUDT16 GDPGP1 MOCS2 ATP5PD HYOU1 NEK9 IARS2 COMP THNSL1 PNN APOOL HACL1 ARAF OTUD7B TEX264 KPNB1 MAP2K1 ANXA7 CPSF6 CUL5 AGPAT1 NDUFV2 BDH1 DHRS7 EIF4B NUDCD3 ESAM CSE1L COPS2 ABCB7 ACO2 UBA6 EIF2S2 NDUFB3 EPRS1 NUDT8 ETF1 KLC1 UBA1 CAMK2A DCAF6 MYH14 PPA2 CSTF2T RPS10 EIF3I EIF5B GOT2 NDUFV3 BAG2 ARHGAP17 CLEC16A FILIP1 DMAC2L PPP6C VPS28 ABRAXAS2 SFPQ NDUFAF4 RPL27 MAPRE1 ABCF2 DEK STUB1 PSMA3 DNAJC7 ACTR3 DDX46 RPS6KA3 UBE2H RPS7 BAX CCDC127 LACTB UQCRQ OSBPL6 CACNB3 YARS2 UQCC1 ACAD10 LARS2 EHBP1L1 TMEM70 PDP1 HSPA9 NUP214 ANP32E GCSH ST13 RAB7A ICAM2 NDUFB7 PRKAG2 DDX23 MIA2 SSB EMC7 SOD2 SHC1 PPP2R1A CSDE1 SNRPD2 TPM2 RTRAF NUFIP2 XIRP1 AKR7A2 CNPY2 PNPT1 DCD RTN2 SRP68 UPF1 TRIP10 ALDH4A1 COX6B1 HNRNPK ATP5MF TRAPPC11 RDH13 PDHA1 MAPRE2 YWHAH COX19 ERP44 CBR4 RBMXL2 DCTPP1 EXOC5 ABCA8 PRRC2C YTHDF3 DNAJA3 LRRC59 CPT2 ASPH ACADS MTSS2 EPHX1 HNRNPM HINT2 MFN2 HADH ABHD5 LUC7L2 DDX6 HSPA8 SNRPN EIF4E2 SNX3 EIF4G1 AK2 NDUFS7 NAA15 OXSM LRPPRC DCPS SARNP ABRA MYLK2 ATP5F1A UBAP2L PZP YWHAG LMO7 UBXN6 MICOS13 ATP5ME RPS15A C1QBP FXR1 TTC1 UCHL1 SUGT1 VPS29 YWHAE MCL1 NDUFB9 FXN REEP5 KLHL41 SPATS2L SYNPO2L SUOX ALPK3 SEC31A SLC16A1 OBSL1 LMOD2 MRPS31 PSMD13 DLD SUCLA2 PNPLA2 KDM3B ADSS2 RYR1 STRAP SIRAL1 GLG1 TMEM201 MUSTN1 SNRPD3 ALDH3A2 CCT5 CMYA5 CWC27 PADI2 SHISA4 PRDX4 NDUFB6 SYNPO2 NEXN HSD17B10 ADAM9 NDUFA5 DNAJB5 CALCOCO2 FH ACTN1 FYCO1 PRPF8 ABCB8 UBE2N BLOC1S1 SERPINB6 STXBP1 PTPN11 COX20 MCTS1 ERAP2 ACSL3 MRPL16 NDUFS8 CFD PPP5C SMYD2 DYNC1I2 STAT6 COPS5 RPL12 PCCB HSPA4 DDOST ARGLU1 PPOX CASQ1 RPL13 SPAG9 PSMD11 UQCRC2 MICAL3 DNAJA2 L2HGDH WDR81 SUCLG1 TPSB2 AIDA PUF60 TUFM CKMT2 MIPEP COX7A1 NDUFA9 SRSF6 SNX17 SRSF4 ACADVL GUSB SOS2 ACSF3 GLYR1 TMOD1 ACADM SZRD1 SNX6 OGFR SMAD4 NUDT19 HADHB FARSB S100A13 DECR1 ECPAS ATP5F1D COA6 PDCL3 ABL1 AIMP2 ECHDC2 SPNS1 GOT1 STAU1 TSC22D1 MBNL2 ACAD8 NAP1L4 GEMIN5 CLINT1 EIF2B2 OLA1 LETM1 CAPG HNRNPL MMUT PPIL1 PFKM LYRM1 DMD PEF1 GSTK1 ARCN1 XRCC5 SERPINF1 NLRX1 SCAMP3 PTGDS RAB18 EDF1 CAMK2B EEF1A2 IDH3A ARHGDIA LDHD SH3GLB1 HOMER1 ISOC2 BTF3 G3BP1 CARD19 HNRNPH3 RAPGEF1 LMNA CAPNS1 ATAD1 UBE3C SLC3A2 LASP1 ATAD3B EEF2 HSP90AB1 PRKAR2A OXNAD1 NNT DTNA GCDH PCBP2 LAMTOR1 OTUB1 SYAP1 AKAP7 TSLIG3A LMAN1 IBA57 HOMER2 RBM8A NDUFV1 VPS51 ATP5PO RPL30 EGFLAM VCL PHB1 XIRP2 SETD3 TIMM21 NDUFB1 CCT3 FKBP4 NDUFB8 PTGR2 RANBP2 SIRT5 EHD1 PIP EIF2S3 ABHD11 KPNA1 NDUFB10 VTA1 DES PCID2 VWA5A SNRNP200 TMEM109 GPS1 MSI2 NDUFA2 SDHB NDUFC2 RPL5 METAP1 PSMB1 PPP1R27 PRRC2A SEC23A RASA4 NDUFA3 CLCC1 BCLAF1 TRIM54 NDUFA7 CPNE2 TUBB4B CCT8 GPT2 DST PDK2 PI4K2A ORC4 TARDBP CFL1 DLAT SNRNP70 GPKOW CKB MDH2 ZRANB2 NUP62 OARD1 ATP5MJ RPL32 SREK1 FAHD1 MAPRE3 ATP5F1C VDAC3 SGCD PDIA6 DCTN4 COX7C UFM1 COA7 LAMB2 EIF3E MT-ND1 GALNT2 DBT ELAVL1 SDHA ACYP2 UCHL5 RPS16 NIPSNAP2 FCSK LSM3 MYL12A GRPEL1 HDAC6 PSMG3 CHMP1A ERLIN2 PFN1 HDGFL2 SLC25A3 NOSIP DCHS2 PPP1R7 EIF3G SYNCRIP NDUFAF3 TMX1 PMVK RPS17 HNRNPAB PRUNE1 SUN1 EMD UBE2L3 NMRK1 CZIB POMGNT2 HM13 HDAC2 TXNRD1 RYR2 PI4KA APEX1 ACAT1 KIF5B CACNA1S SIL1 TRMT10C OCIAD1 EPHX2 UBAP2 ATP5MG IMMT UQCRC1 CERT1 SAR1A CCPG1 RTN4IP1 ANXA5 TMEM43 PSMC4 CDNF LTA4H TEFM MTFP1 ILF3 PSPC1 MRPL43 MMAA MT-ATP8 TXLNB HSPH1 BCKDHA CDC37 CAP2 EIF4H MYBPC2 NPEPPS NT5C2 PTPN23 ALDH1A1 ECHS1 IDH2 FARSA HECTD1 MRPS30 ETFDH TTLL12 HADHA NUP155 KIF13A HNRNPA2B1 ECI2 POFUT1 PDAP1 SUPV3L1 MYCBP TRA2B TMED9 HSPE1 ABCC9 PSMD4 EIF3B UGGT1 DCTN5 TRIP11 DBNL OPA3 USP47 MAP4 GSK3A RTCB PANK4 TBL1XR1 CHID1 FAM162A TMEM11 COPS3 NOMO1 NDUFA12 RABGAP1 NOP58 RPS24 MLIP TRIR EIF4G2 PPP4C HNRNPR PARVB ARF5 ANK3 DDA1 INPPL1 ATXN10 RPL35A DUSP3 EIF5A CCT7 DCAF7 UNC45A PPP1R2 P4HB COQ10A ALDH2 SERINC1 FHL2 CBX1 BCO2 EPS15L1 SLC25A12 TMEM143 APPL1 SLC25A20 MIMS1 POLR2J3 CKAP4 ROCK2 TSC22D3 SLMAP MRPL13 FUBP1 GPHRB DARS1 FBXO3 PRDX3 GANAB HSP90AA1 GFM2 ADPRS CD99 TAF7 WDR47 TXLNA CRIP1 TPRKB PAFAH1B1 NCEH1 NDRG2 CALR GDI1 ECI1 ACSS1 SLC75A1 PRKAR1A UFL1 EEFSEC USP5 CHMP1B AIFM1 DNAAF10 CMPK1 SMYD5 ALKBH3 DYNC1LI1 NOP9 RWDD1 PARP9 GRB2 HACD1 RPS3 TUBB2B G3BP2 SUN2 PCMT1 UFD1 UBE2V1 NDUFB5 SNAP23 DNAJC11 MCAT SERBP1 CACNA2D1 KPNA6 CAPRIN1 RPLP2 NUDT3 ACTR10 EIF3F HSPB3 PDS5A STT3B TBC1D15 TXNL1 EXOC4 MAPK1 MRPS26 TSFM RDX CYC1 ANXA6 AFG3L2 NDUFAB1 DOCK4 R3HCC1 PDK1 TXNDC17 XRCC6 HSP90B1 HTATSF1 STAC3 RPS14 STRIP2 IDH3B HCFC1 SSBP1 PABPC4 TIMM9 UBFD1 FKBP5 RPS18 PDIA4 CAV3 DNAJB4 DDB1 EIF3H TUBB STRN3 GIPC1 VARS1 NUDC ARMC6 DYNC1H1 HRC HSPD1 GID8 GLUD1 DNM2 SLC25A19 STAU2 SRRM2 OGDH HIBADH UQCRFS1 UBA3 H1-10 PATJ ECH1 MRPS27 EIF2S1 FBXO32 PCM1 RAB6A RAP1A NUCLEOLIN CCT6A ALDH6A1 KALRN NDUFS3 KHSRP HSD17B8 RRAS2 PSMD2 MRPL45 TIMM44 ADCY9 PDK4 MAP2K3 SVIL HDLBP COQ6 METAP2 RPL11 CAVIN4 COX4I1 MCCC2 ALG11 NDUFS2 UBE2M LMNB2 OGT GLRX5 REPS1 GATD3 ADHFE1 TPR UQCRB FAH NEK7 PTGES2 SRP72 MARK2 DENR ATP6V0A1 HNRNPC CS TMEM205 PBDC1 STAG1 HMGN2 NDUFA13 SEL1L CLASP2 GRK2 UBE2G1 RNF170 OSBP SDHAF2 HCLS1 MAP2K2 KTN1 CDK3 SEC24B SH3GLB2 EIF3L RPS26 PEBP4 YLPM1 DAD1 NDUFS5 PSMB7 ACADSB SNX2 EIF3J DCTN1 CPNE1 TRMT1 AUH TPD52L2 DNAJA1 NXF1 NUTF2 STK38L DAG1 PRDX6 ANKRD1 NDUFAF7 NUP205 FKBP8 UQCC2 TPPP NDUFS1 APOO USO1 MCCC1 PPP3CA NDUFA10 RPLP0 ARL8B COA1 RPS4Y1 TUBB4A AGPAT5 SIRT3 COQ9 PPIF NDUFAF2 ATP2A1 PCCA TRA2A ATL2 SNW1 EEF1G RPS19 COQ8A TMA7 PDLIM3 CACYBP MRPL53 COXFA4 SURF1 MYDGF SLC25A4 PBXIP1 MBOAT7 NDUFB4 PSMB5 MT-ND5 STIP1 SNX1 DIS3L2 ETHE1 HSPA2 ZER1 DCTN2 TBCC HMGB1 ANP32B TMEM263 UQCC6 CDV3 ACAA2 GDI2 ITGB4 RPL36 PSMA5 FABP3 UBE2F CRKL EPN2 SAMM50 EIF2AK2 SETD7 ETFB TWF2 STAM2 B3GLCT DR1 HSPB1 BAG3 PDHB NUP188 FLII COG7 NRP1 SRSF3 VWA8 TRMT112 EIF4A2 TFAM DLST EIF1B EEF2K OSBPL9 RNF114 RALA BCKDHB MAPK12 EIF3A LEMD2 PRKAG3 NPLOC4 PDHX ETFA MCM2 NAA50 SCO1 KGD4 SRP54 FASTKD5 SEC62 DHODH ALDH1L2 DRG1 CHCHD3 DNASE1L1 SLC25A11 PDIA3 CNN2 GLRX LRPAP1 TSG101 NDUFS4 RCC1L PLCD4 WDFY1 EIF2A USP25 DPH2 FAAH COX6C POLR2L PSMA1 PDPR PTCD1 VAPA ATP5MK PPME1 MAOB MPC2 ATP5F1B NDUFA6 DDX39B TXN2 SLIRP SPATA20 CCDC43 CLEC3B TPPP3 PRKACA PLA2G4C GCN1 UBXN1 ATPAF1 PNKD GFM1 TARS1 MYPN PA2G4 MRPS11 HSCB NSFL1C CACNB1 DNAJC8 ERO1A EEF1D RPSA UQCR10 DCTN3
Column: Table_2.xlsx-Table_S3_SignificantProteins-Unnamed_8
Caption: After adjusting for confounders, of the ∼4,300 proteins identified from the TMT experiments (**Supplementary Table S2**)  Click here for additional data file

Genes (26): EEF1D CALR CCT3 DST NUCLEOLIN RAB7A VARS1 GLYR1 TXNL1 IMMT ACTN1 IARS2 PDIA4 IDH3B AIMP1 ATP5PB SUCLA2 LRPPRC ACO2 HSP90AA1 EIF3A HSPA8 VCL KLC1 GOT1 DYNC1H1
Column: Table_2.xlsx-Table_S4_Senescent-Unnamed_5
Caption: After adjusting for confounders, of the ∼4,300 proteins identified from the TMT experiments (**Supplementary Table S2**)  Click here for additional data file

Genes (62): NAP1L4 DNAJA2 P4HB ANP32E BLOC1S1 HSPE1 PRKAG2 ERP44 ATP6V0A1 HYOU1 TIMM13 TBCC PSMG3 FKBP4 HSPA2 NDUFAF2 HSPA8 CDC37 ANP32B MFN2 HSCB HSP90B1 NPLOC4 CALCOCO2 TCP1 GRPEL1 BTF3 SDHAF2 MMAA RAB7A DNAJA1 BAG2 ST13 CCT5 DNAJA3 CCT6A HSPB1 DNAJC8 TBCB GUSB TIMM9 BAX CCT3 CALR CCT7 BAG3 CCT8 AHSA1 FKBP5 HSPA9 HSP90AA1 SCO1 CLEC16A DNAJC7 DNAJB4 HSPD1 DNAJC11 UNC45A PDIA6 HSP90AB1 SH3GLB1 DNAJB5
Column: Table_2.xlsx-Table_S5_Proteostasis-Unnamed_8
Caption: After adjusting for confounders, of the ∼4,300 proteins identified from the TMT experiments (**Supplementary Table S2**)  Click here for additional data file

Genes (17): ERAP2 NLRX1 MYO18A OTUB1 CAPG PCBP2 C1QBP ABCC9 INPPL1 OTUD7B EIF2AK2 CHID1 UBE2V1 WDFY1 DBNL C1RL CFD
Column: fphys-10-00312.nxml--Gene_name
Caption: (CHID1), myosin 18A (MYO18A), Inositol polyphosphate phosphatase-like 1 (INPPL1), and Poly(rC)-binding protein 2 (PCBP2) (**Table 2**)  Immune related proteins and physical activityERAP2IGHA2IGKCC1RLCAPGCFDWDFY1OTUD7BCHID1DBNLUBE2V1OTUB1MYO18AINPPL1ABCC9EIF2AK2PCBP2NLRX1C1QBP

Paper: PMC6443906
